Paper: PMC5617831
Source: Rummagene, which extracts columns of genes from supplementary tables. Genes are given as human symbols even where the study used another organism, and not in the table's order.

Column: 41598_2017_12365_MOESM2_ESM.xlsx-1st-Unnamed_1
Caption: Supplementary Table S1
Genes (14): EEF1A1, OSTC, PREX1, SBSN, HERC1, MUC2, MTBP, DPP10, ABCA13, TIRAP, NWD2, STIM1, CACNA1I, IPO5
